Paper: PMC10611773
Gene lists read by software from the paper's tables and supplementary files (Rummagene). Names were converted to human gene symbols, whatever the organism studied; row order is not kept.

Column: 41598_2023_44735_MOESM2_ESM.xlsx-1_BMI_SNHL-hl_gene; 41598_2023_44735_MOESM2_ESM.xlsx-2_BMI_NIHL-hl_gene
Caption: Supplementary Information 2
Genes (81): GNPDA2, ERBB4, RBM6, SPHKAP, FHIT, OTOL1, AGBL4, VIT, ACVR2A, CPNE4, KCNK3, DHX36, ANKRD28, LARS2, ETAA1, CSMD2, LCORL, RARB, TMEM182, SDCCAG8, TCAIM, DPYD, RABGAP1L, ITGB6, FANCL, IPO9, SLC8A1, IQGAP3, NHSL3, NCKAP5, PTPRN, SGO1, TTC34, PDE4B, AK5, PABPC4, STIM2, SOX11, PCCB, PATJ, NEGR1, ALKAL2, ADCY3, CAMK1G, CCK, UBE2E3, SCN2A, ARPP21, RTN4, AFF3, MEX3A, PLCL1, MAP6D1, TAL1, SLC35E2B, ALCAM, LACTBL1, KCNT2, RASA2, OLA1, SEC16B, CADPS, POU3F3, PCDH7, GBE1, SOCS5, NSUN3, ZBTB20, PARD3B, PTBP2, INKA2, PKP4, CADM2, TMEM18, TRIP12, ANAPC4, SLC2A2, BRINP3, R3HDM1, RGS12, IQSEC1

Column: 41598_2023_44735_MOESM2_ESM.xlsx-4_WC_SNHL-hl_gene; 41598_2023_44735_MOESM2_ESM.xlsx-5_WC_NIHL-hl_gene
Caption: Supplementary Information 2
Genes (68): BTD, RABGAP1L, CADM2, MIB2, FEZ2, LONRF2, PCCB, NBEAL1, DPYD, IPO9, LACTBL1, GALNT13, NSUN3, UBE2E3, ALCAM, FBXO36, BARHL2, OTOL1, MEX3A, ZBTB38, ERBB4, PATJ, NRXN1, GBE1, TRIM33, GPR61, LCORL, FHIT, FANCL, ITGB6, BRINP3, KCNT2, PARD3B, CAMK1G, MACF1, SGO1, HTR1F, PDE4B, GNPDA2, DNAJC27, AK5, RBM6, PSD4, AGBL4, LEKR1, PHF13, ALKAL2, SETD5, TMEM18, PRMT6, CAMTA1, A3GALT2, NEGR1, TMEM182, RGS12, ARPP21, SLC2A2, SDCCAG8, CIRSR, STIM2, NCKAP5, ZEB2, PTBP2, SEC16B, CPNE4, ETAA1, CADPS, ERICH2

Column: 41598_2023_44735_MOESM2_ESM.xlsx-7_BFP_SNHL-hl_gene; 41598_2023_44735_MOESM2_ESM.xlsx-8_BFP_NIHL-hl_gene
Caption: Supplementary Information 2
Genes (79): CIRSR, ST7L, BRINP3, R3HDM1, AGBL4, KCNK2, ARPP21, RBPJ, ADGRB2, ERBB4, ADCY3, ITSN2, DGKQ, TTLL7, LACTBL1, GRB14, TRIP12, KCNT2, DPYD, CYTL1, LYZL4, LCORL, ZBTB38, CSMD2, TMEM182, SSR3, SENP7, PPARG, GBE1, ADCY5, GUCA2A, EDEM3, CAMKV, SOCS5, PTBP2, OTUD7B, ZC3H11B, MIB2, NLGN1, SEC16B, ZC3H6, STIM2, TMEM18, PDE4B, CAMKMT, OPTC, GNPDA2, AK5, SMG5, SDCCAG8, ARAP2, MRAS, EIF4E3, NSUN3, ACVR2A, SPHKAP, CPNE4, ALKAL2, MAP6D1, KIAA2012, TAL1, NEGR1, ACAP2, CADM2, PATJ, CADPS, LONRF2, TMEFF2, IPO9, NFU1, COBLL1, PKP4, FANCL, RERE, IRS1, UBE2E3, FEZ2, ARHGEF26, SCN2A

Column: 41598_2023_44735_MOESM2_ESM.xlsx-10_SNHL_BMI-hl_gene
Caption: Supplementary Information 2
Genes (25): ARL4C, RAB28, PLB1, DIPK2A, SUCLG1, ATP11B, DNAJC10, POU3F3, DPT, LMO4, MACO1, LSAMP, PLOD2, LCE3A, TBC1D5, MYO3B, ROBO2, CNTNAP5, SPTBN1, FSAF1, ACOT11, PCDH7, SSR3, ESRRG, GLUL

Column: 41598_2023_44735_MOESM2_ESM.xlsx-11_SNHL_WC-hl_gene; 41598_2023_44735_MOESM2_ESM.xlsx-12_SNHL_BFP-hl_gene
Caption: Supplementary Information 2
Genes (24): LCE3A, ARL4C, PCDH7, DPT, CNTNAP5, POU3F3, TBC1D5, ESRRG, RAB28, SSR3, DIPK2A, ROBO2, GLUL, MACO1, ACOT11, LMO4, SUCLG1, DNAJC10, PLOD2, MYO3B, SPTBN1, FSAF1, ATP11B, LSAMP

Column: 41598_2023_44735_MOESM2_ESM.xlsx-13_NIHL_BMI-hl_gene; 41598_2023_44735_MOESM2_ESM.xlsx-14_NIHL_WC-hl_gene; 41598_2023_44735_MOESM2_ESM.xlsx-15_NIHL_BFP-hl_gene
Caption: Supplementary Information 2
Genes (15): CLNK, LRRN2, ABLIM2, CACNA2D3, CDC42EP3, B3GALT1, ARHGEF3, TMEM163, KCNK2, MECOM, TMEM182, SPP2, KLHL40, CDC73, ARL4C
